Paper: PMC2950152
Gene lists read by software from the paper's tables and supplementary files (Rummagene). Names were converted to human gene symbols, whatever the organism studied; row order is not kept.

Column: pone.0013160.s013.xls-Table_S6-Unnamed_1
Caption: (eg. ATG16L1, IL10, IL12B, JAK2, ARPC2, PTGER4, ZNF365, NKX2-3, PTPN2, PTPN22, C11orf30, ORMDL3, STAT3 (**Table S8**)  Alteration of miRNA expression in the colonic mucosa of UC and CD patients: in silico characterization of target transcripts. The exhaustive list of genes which are putatively targeted by the subset of 8 miRNAs that share common dysregulated overexpression in both UC and CD was downloaded from the PITA catalog of predicted human microRNA targets (http://genie.weizmann.ac.il/pubs/mir07/mir07_data.html). The algorithm makes use of the parameter-free model for miRNA-target interaction described by Kertesz et al. (2007). Genes involved in a common biological process are listed together. Bold characters: strictly down regulated genes (the 3′-UTR of which interacts only with up-regulated miRNA(s))(0.08 MB XLS)  Click here for additional data file
Genes (296): FEM1B, SERP1, SEC63, MAPK14, RPS6KB1, THRA, SERINC3, PPP2CA, ABL1, COL4A2, ESR1, C5, TLK2, CUL2, BRCA1, KRT5, MAPK9, AMFR, GLO1, COL5A1, CXCL12, ATG3, API5, CEBPB, TNFRSF21, MAP1LC3A, HDAC4, MMP2, ADRB2, BDNF, PREX1, CCR8, COL1A2, ATP2A1, GREM2, CD40LG, GHR, CX3CL1, STK17B, PRKCA, SUPT6H, BCL2L1, NT5E, TIMP2, MMP13, COL16A1, KITLG, MBL2, CALM1, IL6ST, PPP1R12B, PRLR, TBX5, PDCD6IP, RASA1, MYH9, RAB10, PDGFB, PTH, CDK5R1, EIF5, YWHAZ, SMPD3, RELN, NFATC3, VCP, SERPINE1, TIAL1, DEDD, BCL6, EIF2AK3, COL4A3, TIMP3, MCL1, ULK2, GTF2I, CARF, RTN4RL1, ITGA2, RUNX3, ATG4A, IL1A, ATG5, PLXNA1, SOCS3, GNPDA1, TBP, PLAGL2, POGK, HSPA4L, CCND1, PCNA, HERPUD1, ERO1A, NR3C1, CCN2, CHEK1, HTRA2, APP, RB1, CUL3, BCCIP, MYO18A, HMGB1, CAST, SOCS2, CKS2, COL1A1, BIRC6, MAP3K5, RAD1, ITGB3, MMP16, STYX, CTNND2, SLC4A4, BNIP3L, BCL2, CXCL2, BCLAF1, CXCL14, HSPA5, BBC3, DUSP1, CNTFR, BNIP2, TSC22D3, SPRED1, ERO1B, RARG, XBP1, GANAB, CDK6, SH3GLB1, CARD10, FOXO3, IGF1, TNFSF11, GPX4, TBK1, MAP1B, PRKRA, MYH10, SON, COP1, LIFR, CFDP1, SDCBP, DAPK1, SRGAP1, SMNDC1, OXR1, IL7, CTNND1, CUL5, GABARAP, USP14, ATG9A, LAMC1, MSTN, SNCA, OXSR1, ITGA1, TRPM3, COL11A1, ACVR1B, TIA1, BCL2L11, CSDE1, GABARAPL1, BMP1, ERBIN, INSIG2, GDF6, UNC13B, PDCD5, HDAC5, COL12A1, RAB1A, PXDN, CHUK, ITGA3, MAPK10, MAPK1, PTGS2, GTF2H1, PIM2, IGF1R, BAK1, IL10, MYC, PAK5, POLB, RAPGEF6, MGLL, COL7A1, CD28, LIF, RANBP2, PTPRA, P2RX1, IRF4, CXCR4, NPM1, ITGB1, ALCAM, PTN, BCL2L2, TBX3, PPP2R1B, BFAR, NRG2, COL15A1, MYBL2, ITGA5, CD72, TFDP1, PIK3R2, NCAM1, F11R, SCD, EYA1, CCNE1, IL1RAP, GNG12, CDK8, SORT1, NFE2L1, OPA1, THBS1, HDAC9, BABAM2, PPP1R12A, CCND2, PRKAA1, CCNT2, GADD45A, GRM4, TNFAIP8, PLRG1, EP300, EDA, TLR10, IL1R1, TRPC3, CBX4, HIPK3, RTN4, IFNG, ETF1, INHBB, NTF3, EIF4G1, PLAGL1, INSIG1, TNC, PDGFA, PRKCE, MAPK8, NCOA5, NDEL1, CDKN1B, ULK1, SUMO1, UVRAG, NOTCH2, FOS, TNFRSF11B, BECN1, PDIA3, GABARAPL2, POU4F1, NFATC4, CASP2, TDRD7, PIK3C2A, CANX, CYP26B1, TTN, CDKN2B, CTNNB1, CTNNA1, IRAK2, PRKAA2, PTEN, CEBPG, ADAMTS1, IL1RAPL2, HSPA2, DYRK2, NTN1, ARHGEF4, LEPR, IL6R, KPNB1, NCF4
